Paper: PMC6233266
Source: Rummagene, which extracts columns of genes from supplementary tables. Genes are given as human symbols even where the study used another organism, and not in the table's order.

Column: 12864_2018_5211_MOESM2_ESM.xlsx-Table_S1-Table_S1_PCR_primers
Caption: the global gene expression profile (a flowchart of the study is shown in Fig. **2**)  Table S1. PCR primers; Table S2. Complete set of genes analyzed in the manuscript; Table S3 A GO terms associated with genes dependent on either p53 or NF-κB, which were used for clustering presented in Table S3 B; Table S3B. Clusters of GO terms associated with p53-dependent and NF-κB-dependent genes modulated by irradiation; Table S4 - Gene expression after 30 min incubation with TNFα cytokine; the influence of RELA and TP53 silencing. (XLSX 4530 kb)
Genes (7): RRAD HNRNPK CDKN1A SERPINE1 IL4I1 GAPDH NFKBIA
